Paper: PMC11413475
Source: Rummagene, which extracts columns of genes from supplementary tables. Genes are given as human symbols even where the study used another organism, and not in the table's order.

Column: ol-28-05-14674.nxml-Table_I-Unnamed_2
Genes (16): HNRNPA1, CDKN1A, CBL, MTA3, TCF7, BSG, NRAS, YARS1, SIRT1, AKT3, ARPC5, NR1H4, ETS1, HMGB1, HDAC4, CCNA2
